Paper: PMC3321506
Gene lists read by software from the paper's tables and supplementary files (Rummagene). Names were converted to human gene symbols, whatever the organism studied; row order is not kept.

Column: tpj201087a.nxml--Target_gene
Caption: ratio >2.0 for ⩾5 consecutive CGH probes, nine amplicons were identified in 11 patients (**Table 2**)  Amplicons identified using array CGHaEPHB3PDGFRBEGFRMYCPRSS3, UBE2R2, UBAP2FGFR2ERBB2KRT24, KRT25A, KRT25C, KRT25D, KRT10KRTAP4-4, KRTAP4-10, KRTAP9-9, KRTAP9-4, KRTAP17-1, KRTHA3A, KRTHA3B, KRTHA4, KRTHA1, KRTHA7, KRTHA8, KRTHA2, KRTHA5
Genes (6): ERBB2 PDGFRB EGFR MYC EPHB3 FGFR2
